Source: Rummagene, which extracts columns of genes from supplementary tables. Genes are given as human symbols even where the study used another organism, and not in the table's order.

Genes (21): AHCY, BHMT, CBS, CDO1, COL1A1, CTH, KDM4A, LMNB1, MAT2A, MTHFD1, MTHFD1L, MTHFD2, MTHFD2L, PHGDH, PSAT1, PSPH, RUNX2, SETD2, SHMT1, SHMT2, SIRT1
Column: cimb-46-00179.nxml-Table_1-Gene

Paper: PMC11049641
